Paper: PMC10213980
Gene lists read by software from the paper's tables and supplementary files (Rummagene). Names were converted to human gene symbols, whatever the organism studied; row order is not kept.

Column: mmc4.xlsx-GWAS_and_pQTL_supplementary_tab-Unnamed_1
Caption: of 371 SNPs belonging to other significant proteins have suggestive p values < 5e-03 (**Table S7**)  Table S7. PGC-GWAS and pQTL variants and loci identified in the protein datasets of SBC and FCC male cohorts, related to Figure 4 and the results subsection “relevance of significant proteins in prior large-scale genetic studies”
Genes (178): CSK, LCN2, ADAMTS13, PRTN3, APOM, MMP9, SERPINF2, ROR1, NCAM1, CCL16, MMP2, EFNA5, DDX19B, TNFRSF13B, COL8A1, MPO, CAMK2D, S100A12, HIF1A, PPID, OMD, NRXN3, UNC5D, FLRT2, C4B, MET, AIF1, ADAM9, IL33R, SMAD2, PIK3CG, CCL14, EPHA2, HK1, CAMK1D, ESM1, MMP8, EIF4H, MATN2, OLR1, STK17B, HS6ST1, SPINT1, TPM4, KLK8, CLU, CNTN4, IL6ST, CAT, UNC5C, RELT, CD84, ACAN, EIF4G2, GP6, YWHAE, YWHAB, ICOSLG, CDH5, FAS, METAP1, BPI, IGF2R, CCL23, KLK3, UBE2I, CNTN1, AZU1, TFF3, HSPB1, CFL1, EPS15L1, KIRREL3, NRCAM, MAPK3, TEK, NME2, CST6, NOTCH1, GFRA2, CCL15, SMAD3, PLAU, PTPN6, GRB2, SMPDL3A, STAT3, CNTFR, EGFR, IMPDH1, DSG1, CHI3L1, CD55, DUSP3, FLRT3, EFEMP1, COL18A1, CAST, TGFBR3, FGR, SERPINC1, CX3CL1, BOC, MAPKAPK2, NTRK3, LRP8, VAV1, RGMB, FLT3, EPHB6, LSAMP, IL13, MMP3, SHC1, S100A9, HNRNPAB, SRC, LTA, CHL1, ANG, HMGB1, JAM2, PRKCB, ARPP19, RPS3, GDF11, CAMK2B, IL19, RGMA, CMPK1, TGFBI, TNFSF11, A2M, BMPR1A, SBDS, CCL5, SFTPD, EFNB2, ANXA1, EFNA3, SUMO3, CD59, SOD2, PTPN11, NEGR1, ENO1, FYN, ADSL, IL1R2, HSP90AA1, DSC2, SERPINE1, FGF20, STAT1, MPL, LGALS7, F5, TNFSF14, JAG1, YWHAZ, FER, MAPKAPK3, CEBPB, PRKCA, KDR, EFNA2, MAP2K4, EGF, CADM1, ADIPOQ, IL1RAP, PPP3R1, DKK3, GRK2, CDH1, NTRK2, PDPK1, SEMA6A

Column: mmc3.xlsx-Sheet1-Unnamed_1; mmc3.xlsx-Sheet1-Unnamed_6
Caption: found to contain suggestively significant (P < 4E-04) genetic variants associated with PCL score (**Table S5**)  Table S5. MVP-GWAS variants associated with 37 significant proteins, related to Figure 4 and the results subsection “relevance of significant proteins in prior large-scale genetic studies”These variants have trending p value <5.0E-04
Genes (36): PIAS4, MB, TEC, KIRREL3, PRKCB, CA10, CDH1, SMPDL3A, NAMPT, EFNA5, PIK3CG, NRCAM, HEMK2, NEGR1, MMP2, CNTN1, NCAM1, UBE2L3, SUMO3, DCN, FER, ERBB4, SLITRK5, LSAMP, CNTN4, C2, GRB2, UNC5D, SNX4, CADM1, CAMK1D, EGFR, ROBO2, RELT, HS6ST1, C3
